Source: Rummagene, which extracts columns of genes from supplementary tables. Genes are given as human symbols even where the study used another organism, and not in the table's order.

Genes (5): MAPT, TBP, CDK5, PIN1, PPP2R5A
Column: 13195_2025_1927_MOESM1_ESM.docx-0-Target_gene_human

Paper: PMC12797416
